Source: Rummagene, which extracts columns of genes from supplementary tables. Genes are given as human symbols even where the study used another organism, and not in the table's order.

Genes (71): ABHD16B ADAMTS4 ADGRL4 ANKRD39 ASRGL1 BARX2 BRI3 CA10 CA7 CACNA2D1 CCDC13 CLTB COMMD4 DHX9 DLK2 ENG GAS2L1 GGT5 GOT2 GPR4 GPR75 GPS2 GRIK2 HRH1 HTR5A IFFO1 IRGQ JPT1 KBTBD6 KCNIP3 KLHL22 LTB4R LZTS2 METRNL MPO MRPS9 NKX2-8 NLRX1 NPY2R OPRK1 OTUD7B OTULINL PAPSS2 PAX6 PCDH17 PCDHA13 PCDHGA8 PFKFB3 PGR PIP4P1 PLAGL1 PPOX PTGIR QRFPR RAB7B RBMXL2 RETN RHOD RNF157 RUNX3 SLC43A2 SPATA4 SPC25 SPI1 SRD5A3 TNFSF13 TNFSF15 TNPO1 UCN USHBP1 VSIG2
Column: pone.0189581.s001.xls-Hyper_Top2000-promoter
Caption: Top 2000 CpG sites differentially methylated in the offspring as affected by absence or presence of lactation during gestation.(XLS)  Click here for additional data file

Genes (82): ABI3 ADAMTS4 ADGRL4 AFAP1L1 ALPK2 AP1B1 ARHGDIA ARRB2 ASRGL1 BCAS1 BHMT CASTOR1 CCDC8 CCDC85C CDH23 CEP295NL CERS4 COL26A1 CXXC1 CYTH2 DGKD DISP3 EGR3 ERCC5 ESYT1 FAM78A FOXRED2 GALE GAS2L1 GATA2 GNA15 GPBAR1 GPR4 GRIK2 IFFO1 IRGQ IRX6 ISM1 KANK3 KBTBD6 KLHL33 LCMT1 LTB4R MAPRE2 MED27 MPO NEURL4 NUDT3 PCDH17 PCDHA13 PCDHGA8 PITX2 PLOD1 POLR1A PPCDC PRKCD PTGIR PTK7 PYGM QRFPR RAPSN RBFOX3 RBMXL2 RNF185 RPS6KA2 SEMA4D SLC25A19 SLC39A13 SLC68A1 SLC9A3 SRGAP3 STAT3 TLE3 TMEM120B TMEM63C TNXB TP53I13 TRPV3 USHBP1 VSIG2 ZGPAT ZNF398
Column: pone.0189581.s001.xls-Hyper_Top2000-exon
Caption: Top 2000 CpG sites differentially methylated in the offspring as affected by absence or presence of lactation during gestation.(XLS)  Click here for additional data file

Genes (363): ABCG1 ABR ABTB1 ACOT7 ACSBG1 ADCK1 AGFG2 AGO2 AGPAT3 ALKBH5 ALPL AMPH AP1B1 AP2B1 AP3D1 ASAP1 ASF1B ASRGL1 ATG7 ATOH8 ATP4A ATP6V0C B4GALNT3 BABAM2 BAIAP2 BCL2 BCL2L11 BCL2L13 BICD2 BIN3 BMF BRI3 CA7 CACNA2D3 CCDC12 CCND2 CCNY CD247 CDH23 CDH5 CDK5RAP2 CDK6 CDS2 CDYL CELF4 CLEC3B CLTB CMC1 COL15A1 COLEC11 COLQ COMMD4 CPLX1 CPQ CRAMP1 CREBBP CSNK1G1 CTNNA1 CTNNBIP1 CUX2 CXXC1 DAGLB DAP3 DBP DEXI DGKQ DHRS12 DIP2C DIPK1A DLG5 DLK2 DNM1 DNMT3A DPP6 DUSP7 DYNLT1 EBF1 EBF2 EEFSEC EEPD1 EFHD1 ELAPOR2 ELF1 ELN ENG ENO1 EPHB1 EPHX1 ERF EVA1C EZR FADS2 FARS2 FCGRT FGD3 FLT1 FMNL2 FOXN3 G6PD GAB3 GAL3ST1 GALNT12 GALNT14 GAS2L1 GDPD5 GGT5 GLI2 GMDS GMPR GNAS GNB1L GNG4 GNG7 GPR75 GRAP GRB2 GRIK3 GTF2IRD1 GTSE1 HDAC5 HIP1 HLF HOXA10 HPCAL1 HS3ST3B1 HS6ST1 IFT88 IGLL1 IKZF1 IL10RB INPP5D INPP5E IP6K3 IRF2 IRX4 ITGB2 ITGB6 ITIH5 ITPK1 ITPKA ITPR1 KCNB1 KCNIP3 KCNQ1 KCNQ3 KIF5B KLHL29 KRTCAP2 KSR2 LAT2 LHPP LPIN3 LRGUK LRRFIP1 LSP1 LYRM4 LZTS2 MACROD1 MAD1L1 MADD MAEA MAGI3 MAK MAN2A1 MAP2K2 MAP2K6 MAP4K2 MAPK8IP3 MARCHF2 MARCHF4 MATN4 MCU MED15 MED27 MEIS1 MERTK MMD2 MRC2 MRPL58 MSI2 MTSS1 MYCBP2 MYL9 MYO1F NCAN NDUFAF2 NECTIN2 NEK6 NFE2 NKAIN2 NOL3 NOS2 NPL NRDE2 NRP2 NSG1 NUAK1 NUP214 NUP93 NXPE3 OLFM1 OPCML OPRD1 OPRK1 OTULINL OVOL2 PAK4 PAPSS2 PARP8 PATZ1 PAX3 PCDHGB4 PCGF3 PDE5A PEF1 PEPD PER2 PFKP PGS1 PIAS4 PIGF PIK3R3 PIP4P1 PLAGL1 PLXNA2 PMM2 PMP22 PNPLA2 POC1A POR PPARA PPOX PPP1R14D PPP6R1 PRKCA PRODH PTK2 PTPN1 PTPRE PTPRG PUDP QPRT RAB31 RAB37 RAB3D RAB7B RABGAP1L RALGDS RALGPS1 RANBP3 RBL1 RBM47 RFX2 RGCC RGS10 RGS3 RHOD RICTOR RIPK4 RLBP1 RNF122 RNF157 RNF207 RPS6KA2 RPTOR RSPH14 RUNX1 RUNX3 RXRA SCAMP2 SDC2 SDHB SEC14L2 SEMA4C SEMA4D SERPINE1 SH3GL1 SHB SLC12A6 SLC13A3 SLC19A1 SLC24A4 SLC25A29 SLC25A37 SLC38A12 SLC39A11 SLC43A2 SLC6A11 SLC9A1 SLCO4A1 SMCO4 SMG9 SNX30 SORBS1 SORCS3 SPAST SPC25 SPG21 SPI1 SRD5A3 SREBF1 STAT3 STK10 STK4 STK40 STT3B SUFU SULF2 SUPT3H SYNE3 SYT17 TALDO1 TBC1D14 TBC1D22A TBL1X TCEA2 TCEA3 TCF7L2 TES TEX264 TFCP2L1 TIMP2 TIPE1 TLE4 TM6SF1 TMEM140 TMEM184A TMEM44 TMEM63A TNFRSF10D TOM1L2 TRAPPC10 TRAPPC6A TRAPPC9 TRIM29 TSPAN5 TSPO TUBGCP3 TWIST2 UBAC2 UBR1 UCK2 UPB1 USP10 VAC14 VAMP2 VGLL4 VIPR2 VWF WNT5B WNT7A WWOX XXYLT1 YY1 ZBTB7A ZC3H7B ZDHHC3 ZMYND8 ZNF385A ZNF423 ZNF572 ZNF75D ZNRF1
Column: pone.0189581.s001.xls-Hyper_Top2000-intron
Caption: Top 2000 CpG sites differentially methylated in the offspring as affected by absence or presence of lactation during gestation.(XLS)  Click here for additional data file

Genes (69): ABHD16B ACTRT2 ADCY7 ALLC APBA1 ARC ARF5 ARVCF BATF BCL6B CALY CBLN1 CD27 CDX1 CERS4 CHMP6 CLDN7 CNNM1 COL12A1 CSPG4 CTBP2 CTF1 DBH DCK DNASE2 ECE1 ENTPD8 FXYD2 GAS2L2 GCLM GNG13 HIC2 HSPB8 IGF2 IRX6 KCNA5 KLHL17 LPO MARS2 MC4R MMP15 OPRK1 P2RY1 PARVB PNPLA1 PODN RAC3 RBMXL2 REEP1 RIMS2 RPL28 RPRM RUNX3 SAMD5 SLC25A2 SPIB SREBF1 TBC1D10C TGFBRAP1 TLX2 TMEM242 TPPP3 TRAPPC10 TRIM6 TSPYL5 TUBB4A UNCX VPS4A ZFP64
Column: pone.0189581.s001.xls-Hypo_Top2000-promoter
Caption: Top 2000 CpG sites differentially methylated in the offspring as affected by absence or presence of lactation during gestation.(XLS)  Click here for additional data file

Genes (89): ABCA9 ABHD16B ACTRT2 ADCY7 AMH AP2A1 APBA1 ARC ARHGEF28 ARMC7 ARVCF ATP1A2 AXIN2 BRD3 CACNA1G CACNB1 CBLN2 CD27 CD79A CDH23 COG8 CRYGA CTBP2 CXCR1 D2HGDH DDR1 DNAH9 DNASE2 DPF1 DUSP1 ECE1 EGFL8 EPHA3 FADS3 FAM110D FAT3 GDF7 GLIS2 GNAT1 HSP90AA1 HSPB8 ICAM5 IDH2 IGSF10 IL21R IMMT KCNA5 KCTD17 KIAA1549 KRT28 LHX2 LTB4R2 LTBP3 MARS2 MAST1 OPRK1 OSBP2 P2RY1 P3H1 PEAR1 PKN3 PNPLA1 PRKCD PRRT1 PSMC3IP RASGRP1 RBMXL2 RPRM RUNX3 RXRA SIAE SLC25A2 SMARCAL1 SOD3 SPTBN4 SYT3 TFAP2C TKFC TMC6 TNFRSF1A TRAPPC9 TRMT112 TSPYL5 TST UNC119 UNCX VILL WDR24 WDR4
Column: pone.0189581.s001.xls-Hypo_Top2000-exon
Caption: Top 2000 CpG sites differentially methylated in the offspring as affected by absence or presence of lactation during gestation.(XLS)  Click here for additional data file

Genes (331): A1BG ABCA7 ABCA9 ABCB9 ACACA ACSF2 ACVR2B ADAMTS2 ADAMTS3 ADAMTSL2 ADAP1 ADGRB1 AIPL1 AJAP1 ALDH4A1 ALOX5 ALPL AMPD2 APBB1 APOBEC3B ARF5 ARMC9 ASAP1 ATP4A BACE2 BCAR1 BCAS4 BCKDHB BCL11A BCL2 BDH2 BDKRB1 CACNA1B CACNA1D CACNA1G CADPS CAPZB CARD11 CAV3 CBLN1 CCDC157 CCND2 CD44 CD99 CDC42EP1 CDH13 CDH23 CDHR1 CDX1 CDYL CELF4 CERS4 CHD4 CLK3 COL18A1 COL26A1 COLQ CORO1C CRTAC1 CRYGC CTBP2 CTF1 CTNND1 CUX2 CWH43 DAAM1 DAB2IP DAP DGKB DGKD DGKZ DLEC1 DLX4 DNMT3A DPP6 DTX2 DYRK1B EBF1 EBF2 EEIG1 EFNA5 EGFL8 EMID1 EPAS1 EPHA2 ERG ERGIC1 F13A1 FBLN1 FBXW8 FGF14 FHIT FHOD3 FOXN3 FRMD5 GALNT17 GALNT18 GCLM GDPD5 GLIS2 GLT1D1 GNAS GOLGA2 GPM6A GPR37L1 GPR65 GRB7 GRIK5 GRK5 GRM8 GTF2F2 GTPBP10 HABP2 HAGH HDAC7 HMGCL HPS4 HS6ST1 HS6ST3 IFT122 IFT54 IGF1R IGLL1 IGLON5 IGSF5 IKZF1 IL10 ING5 INPP5D ITGA9 ITM2C ITPK1 JAKMIP1 KCNIP1 KCNQ1 KCNU1 KIRREL3 KLHL17 KLHL29 LAMP5 LAPTM5 LCP1 LCP2 LMOD1 LPO LRRC1 LTBP2 LTBP3 LUZP2 MACROD2 MAP1B MAP2K6 MAP3K11 MAPK4 MAPKAPK3 MAPRE2 MCC MDN1 MED12L MED15 MGAT5 MMP15 MOCOS MORN5 MSRA MYOM2 NACC2 NAP1L4 NCAN NCOR1 NECAB3 NFIC NOS1AP NPAS2 NRDC NRP1 NRROS NRXN1 NRXN2 NSG1 NUP62 OAS2 OAT OPLAH OPRK1 OSBP2 PACSIN1 PADI1 PADI4 PAH PAMR1 PARVB PARVG PCGF3 PEAR1 PEBP4 PES1 PFKFB4 PHF21A PKIG PKNOX2 PKP1 PLA2G4A PLAT PLEKHA2 PLEKHD1 PLOD2 PODN PRKCA PRKCB PRKCZ PRKN PTBP1 PTGIS PTPN5 PTPRZ1 PTTG1IP PUDP RAB40C RAB4A RAC3 RADIL RALGDS RARRES1 RASSF5 RBM38 RETREG1 RFX2 RGS7 RHOBTB2 RHOQ RIMS2 RNF122 RNF216 RPS6KA5 RPS6KB2 S1PR5 SAMD5 SARDH SAXO1 SCARA5 SCN4B SCYL1 SEC14L1 SEC14L2 SEL1L3 SEMA4D SEMA6A SFRP1 SH2B3 SH3BP5 SHE SIAH2 SIGLEC10 SLC12A3 SLC18A2 SLC19A1 SLC6A13 SLC7A5 SLC9A9 SLIT3 SMAD4 SMARCAL1 SMG6 SMOC2 SND1 SNX29 SNX8 SORCS3 SORL1 SPACA7 SPATA45 SPTBN1 SRGAP3 ST6GALNAC5 STARD3 STX3 SUFU SYK SYNE2 TANC2 TAS1R2 TBC1D10A TBC1D10C TBC1D17 TBC1D22B TBX2 TCEA3 TCF3 TDP1 TG TGFBRAP1 THBS4 TMEM131L TMPRSS3 TNFRSF19 TNFRSF1A TNIP2 TPPP TPST2 TRAPPC10 TRAPPC9 TRIO TRPC7 TSNARE1 TSPAN14 TSPAN18 TSPAN4 TUBGCP3 TULP3 UBAC2 USP12 VAMP2 VASP VAV1 VCAM1 VPS4A VWF WDR20 WDR25 WNT7A WWOX ZC3H4 ZCCHC14 ZFYVE21 ZNF362 ZNF423 ZNF462 ZNF521 ZNF613 ZP3
Column: pone.0189581.s001.xls-Hypo_Top2000-intron
Caption: Top 2000 CpG sites differentially methylated in the offspring as affected by absence or presence of lactation during gestation.(XLS)  Click here for additional data file

Genes (73): ADM2 ANGPT2 APLNR ARSA ARVCF ASAP1 B3GNT8 BCO2 BSPRY CDC34 CDK5 CDSN CEND1 CFAP45 CLIC4 CMTM4 COX8A CRYBA2 DBH DES DIPK1A EPHA1 EPM2A FBXW5 FOXH1 FOXI2 GALK1 GDF15 GJB6 HSPA12B IGF2 IL20RB IMMT IZUMO2 KLHL33 LHB LOXL1 LPIN3 LYPLA2 MAD2L2 MFSD6L MRPL39 NGB NPY OTOG PCMTD2 PDLIM4 PDZD4 PFKFB4 PKDCC PKIA PLEKHA2 PNPLA4 POP7 PRRT1 PTGDS RBMXL2 RLBP1 RNF112 RPS5 RUSC2 SAXO1 SHROOM1 SLC25A2 SLC5A11 SMPDL3B SSBP2 TMEM92 TUBA4A VRTN VSIG2 ZNF274 ZNF692
Column: pone.0189581.s002.xls-Hyper_Top2000-promoter
Caption: Top 2000 CpG sites differentially methylated in the offspring as affected by supplementation of methyl donors of their dams during early pregnancy.(XLS)  Click here for additional data file

Genes (100): ALDH3A1 ANGPT2 AP1M1 APLNR ARHGAP25 ARVCF AXIN2 B3GNT8 BCO2 BID C3 C4A C7 CCDC157 CCNF CDK5 CDSN CELSR2 CLEC14A CLIC3 COL5A3 COX8A COXFA4L2 CTCFL CTDSP2 CTU1 DES DLK1 DLL4 DNAH2 DOLK EHMT2 ENTPD8 EPHA1 EXOC3L1 EXOC3L4 EXOC8 FAM110D FCRLB FOXH1 FOXRED2 GALK1 GDF15 GRIN2C HEYL HTRA1 ICAM5 IFI6 IFT122 IL17B IL20RB INKA2 INPPL1 IZUMO2 JMJD6 KCNH6 KLF15 KLHL33 KLHL40 LOXL1 MAD2L2 MFSD6L MID1IP1 MOG MYOD1 NPAS1 NRXN2 OGDHL OPLAH OSBP2 PAPSS2 PCDH10 PDLIM4 PGF PIP5K1C POP7 PSAP PTCRA RASIP1 RBMXL2 ROPN1L SAXO1 SCYL1 SHROOM1 SLC25A2 SLC5A11 SLIT2 SMPDL3B STARD3 SYPL2 TMC6 TMEM145 TMEM151A TMEM184A TMEM240 TNNI3 TTLL2 UCP2 VSIG2 ZP3
Column: pone.0189581.s002.xls-Hyper_Top2000-exon
Caption: Top 2000 CpG sites differentially methylated in the offspring as affected by supplementation of methyl donors of their dams during early pregnancy.(XLS)  Click here for additional data file

Genes (313): ABCC6 ABHD12 ABL1 ACSL6 ADAM12 ADAMTS3 ADCK5 ADCY8 ADGRG1 ADGRG5 AGO2 AGPAT4 AK8 AKT3 AMBRA1 ANKZF1 AOAH ARHGEF10L ARHGEF19 ARID3A ARSA ASB4 ASNS ATG7 ATP2B2 ATP4A ATXN7L1 B3GNT8 BAIAP2 BBOX1 BCL11A BCL2 BCL2A1 BCL2L1 BCL2L13 BFSP2 BSPRY C1R CACNA1E CACNG3 CAPZB CARD11 CASQ2 CD163 CD83 CDH13 CDH15 CDH23 CDK5RAP2 CDK6 CEND1 CERS6 CFAP45 CIRBP CLSTN2 CLSTN3 CLYBL CMBL CMTM4 CPQ CRYBA2 CUEDC1 CXADR DAAM1 DAB2 DGAT2 DGKB DHX32 DIPK1A DIS3L2 DLK1 DMGDH DMRT1 DOCK9 DPP6 DRC11 E2F3 EEF1A2 EFHD2 EGFL7 EHMT2 ELAC2 ELAPOR2 ENPP3 EPHB2 EPM2A ERCC2 ERGIC3 EVL EYA2 FAM131A FARS2 FBXW5 FHOD3 FLI1 FMNL2 FOXN3 GABRA5 GABRB2 GAS2L1 GATAD2A GDF7 GNA12 GNG7 GRK5 GRM7 GRM8 GYS2 HIP1 HOXD4 HPS4 HS3ST3B1 HSD17B11 HSPA12B IGF2R IL2RA IL4R INTS1 IRF5 ITGA2B ITGBL1 ITPK1 ITPR2 JPH3 KCNB1 KCNB2 KCNIP1 KCNQ1 KCNU1 KIF5C KIRREL3 KLHL22 KSR2 LDB2 LHX3 LPIN3 LRP11 LRRC1 LRRC61 LRRFIP1 LSG1 LTF LYRM4 MACROD1 MAD1L1 MAN1A1 MAP2K5 MAPK8IP3 MARCHF1 MARCHF10 MARCHF4 MARK2 MATN4 MBP MCPH1 MED15 MED27 MERTK MGAT5 MGLL MLC1 MMP16 MOB3B MSI2 MTA3 MTMR7 MYBL2 MYMK MYO9B NAT10 NCAN NDUFA10 NECTIN1 NFATC1 NFIC NOXA1 NR3C2 NRP2 NRXN2 NSG1 NTRK3 NUDT14 NUP214 NUP85 OSBP2 OSBPL2 OSBPL3 OXNAD1 OXTR PADI1 PARN PDLIM4 PDXDC1 PDZD4 PEMT PEX5L PFKFB4 PIK3CG PIP4K2A PKDCC PKIA PLCE1 PLCL2 PLEKHA2 PMM2 POC1A POMT2 PPFIBP1 PPP1R37 PPP2R5C PRKCB PRKN PRMT8 PRODH PTGDS PTPRG PTPRU PWWP2B RAB26 RAB6B RAC1 RALGDS RALGPS1 RAP1GAP RASA3 RASSF5 RAVER1 RBFOX3 RBM38 RBPJL RFX2 RGS10 RIPK4 RNASET2 RNF112 RNF122 RNF207 RNF216 ROPN1L RORC RPL19 RPN1 RPS6KA1 RPS6KA2 RPTOR RSPH14 RUSC2 RXRA SCYL3 SEC16B SGCE SHD SLC16A7 SLC22A23 SLC44A5 SLC6A13 SLC7A1 SLC9A9 SLIT3 SMIM3 SNX29 SORCS3 SORL1 SREBF2 SSBP3 ST8SIA6 STK10 STK24 STK39 STPG1 STX18 STX8 SVIL SYN3 SYNGAP1 TAGAP TBC1D22A TBCD TBX2 TBX4 TENM1 TMOD1 TNFRSF10D TNIP2 TNNT2 TNNT3 TOLLIP TRAF3 TRIM47 TTYH2 TUB TXNDC16 TXNRD2 UBASH3B ULK2 UNC5B UNC93A UPB1 UROS VAC14 VAMP2 VAV1 VCAN VGLL4 VILL WNT7A ZBTB46 ZBTB7B ZCCHC4 ZNF423 ZNF644 ZNF692 ZUP1
Column: pone.0189581.s002.xls-Hyper_Top2000-intron
Caption: Top 2000 CpG sites differentially methylated in the offspring as affected by supplementation of methyl donors of their dams during early pregnancy.(XLS)  Click here for additional data file

Genes (67): ABHD11 ADAM32 ADRA1D AHSG ASCL2 ATP8B1 AVPR1B BDKRB2 BTBD19 C1QL1 CACNG1 CCAR2 CNPPD1 COMT CPNE5 CSRP1 DLK2 DPP3 FOXO3 FRMD4B FZD10 GDAP1L1 GHSR GK GNAL IQSEC1 ISG15 LRRC30 LRRC4B MLC1 MOG MOSPD2 MRGPRF MTIF2 NINJ1 NMRK2 NMUR2 PCDH12 PDX1 PGM5 PKP1 PTGER3 PTGIS RAB34 RASGRP2 RCBTB2 SIPA1 SLC13A5 SLC39A2 SLC43A2 SLC6A20 SORBS3 TANGO2 TEAD2 THBS1 TM4SF1 TMEM150B TNFRSF19 TNNT3 TNXB TOPAZ1 TRAPPC5 TRIM44 USP18 VAX2 VSIG2 ZPBP2
Column: pone.0189581.s002.xls-Hypo_Top2000-promoter
Caption: Top 2000 CpG sites differentially methylated in the offspring as affected by supplementation of methyl donors of their dams during early pregnancy.(XLS)  Click here for additional data file

Genes (106): AACS AARS2 ACTB ADAMTSL2 AHSG ASIC2 AVPR1B BDKRB2 BEST1 BLK BTBD19 C1QL1 CAMSAP1 CCDC9 CCND1 CD79A CDX2 CHD9 CNPPD1 COL12A1 COL1A1 CPLX1 CRNN CYTH2 DNMBP DNTTIP1 DOLK DSP DUSP26 EIF3G ENOSF1 EPB41L3 EPHB6 EXOC8 FAM167B FOXP2 FZD10 GDAP1L1 GDF6 GGT5 GHSR GPR179 GRIK4 HELB HOXB4 HOXD4 ICAM5 ISM1 KANSL3 KDM4A KIF3C KRT28 LETM1 LPAR5 LRRC30 LRRC4B MCM3 MID1IP1 MRGPRF NGFR NLRP12 NMUR2 PARVB PCDH12 PDX1 PELI3 PHLDB2 PLAUR PLPPR2 PLXNA4 PPCDC PPP2R2B PRKCG PTDSS1 PTGER3 RAB34 RAC1 RANBP3 RARA RASGEF1C RGL3 RGR RNF123 ROPN1 RPS9 SCAP SH3GLB2 SIPA1 SLC39A2 SMPD3 SOD3 SPIRE2 ST3GAL5 THY1 TMEM150A TMOD3 TNNT3 TNXB TOPAZ1 TRIM44 TTC22 TXNRD2 USH1G USP22 YPEL1 YTHDF1
Column: pone.0189581.s002.xls-Hypo_Top2000-exon
Caption: Top 2000 CpG sites differentially methylated in the offspring as affected by supplementation of methyl donors of their dams during early pregnancy.(XLS)  Click here for additional data file

Genes (344): ABHD17C ABRACL ACAD9 ACO1 ADAM12 ADAMTS3 ADAP2 ADARB2 ADGRA1 ADGRD1 ADGRG1 AIDA ALPK2 AMBRA1 AMPD2 ANKH ANKRD33B ANXA1 AP3D1 APOE ARFGEF2 ARHGAP35 ARHGEF10L ARHGEF16 ARHGEF2 ASAP1 ATXN7L1 AXIN1 BCAR1 BICDL2 BID BTBD9 BTD CA4 CACNA1B CAMK2B CAPZB CARD11 CARS1 CBR1 CCAR2 CCDC157 CCDC85A CCDC85C CCHCR1 CDH8 CDK5RAP2 CDK6 CELF3 CEP43 CERS3 CHD6 CHST8 CLDN10 CMTM7 CNN1 COL13A1 COL18A1 COL27A1 COL4A1 COMP COMT CORO7 CPLX1 CPNE2 CRAMP1 CRBN CSPG4 CTNNA2 CYB5R3 CYP11B1 CYP3A4 DBX2 DDR2 DENND2B DEPTOR DGKB DGKQ DIAPH3 DIS3L2 DLK2 DNAJC13 DNM1 DOCK8 DPP6 DTNA DTNB EBF2 EEF1AKMT1 EEIG1 EFCC1 EHD2 EHMT1 EHMT2 ELMOD3 ELSPBP1 ENOSF1 EPAS1 EPHB2 EPS15L1 ERG EVL EXOC4 EZR FADS2 FAM117A FAM174B FARP1 FARS2 FBXW5 FGF14 FGGY FGR FHL2 FMNL2 FOXO3 FRMD4B FRMD5 FSCN1 FTSJ3 GAB3 GABRB3 GALNT14 GALR2 GAS2L1 GFRA2 GHRHR GLYR1 GNA12 GNG7 GPT GRAMD1B GRIN2B GRM7 GTF2F2 GTF2IRD1 HIP1 HOMER1 IFI27 IFT54 IGF1R IGF2BP3 IGF2R IKBKB IL36R ING5 IQSEC1 ISG15 ITGAL ITGB2 ITPK1 ITPKC ITPR1 KANSL3 KCNK12 KCNK5 KCNQ1 KIF5C KIRREL3 KRT14 KRTCAP2 L3MBTL2 LDB2 LEF1 LHPP LIMS2 LLGL2 LMNB2 LMX1A LRGUK LRRK1 LRRK2 LTBP2 LY6E MACF1 MAEA MAGED4B MAP1B MAP2K2 MAP2K5 MAPK8IP1 MARK2 MBNL2 MCC MCPH1 MERTK MORN5 MOSPD2 MPRIP MRPL9 MRPS11 MS4A14 MSI2 MSRA MTIF2 MTMR7 MTUS1 NALF1 NCAM1 NCAPD3 NDOR1 NDRG1 NDUFA10 NINJ1 NLGN1 NMRK2 NMS NOC2L NSG1 OPCML PAFAH1B1 PAK4 PDE5A PEBP4 PGS1 PITPNA PJA2 PKP1 PLCB1 PLEKHA1 PLEKHM2 PLPP4 PLPPR1 PLXNA2 PODN POLA2 POU6F2 PPFIA1 PPP1R37 PRKCB PRKCZ PROCA1 PRODH PTGIS PTK2B PTPN7 RAB30 RAB35 RAB37 RALGPS1 RALYL RASA3 RASGRP2 RASSF3 RBFOX1 RBFOX3 RCSD1 RGS7 RHCG RNF122 RORA RPS6KA2 RPTOR RUBCNL RUFY4 RUNX1 RUVBL2 RXRA SACK1B SATB1 SCLY SCNN1B SEMA4D SERPINB8 SFRP1 SFXN5 SGSM3 SH3BP5 SIPA1L2 SLA2 SLC13A5 SLC20A2 SLC24A4 SLC2A1 SLC67A1 SLC6A13 SLC6A9 SLC9A1 SLC9A3 SLCO3A1 SMAD3 SMYD3 SNX29 SORL1 SPACA7 SPATC1L SPC24 SPOCK1 SPSB4 SRPX STAT5B STK25 STK3 STON2 STX18 STXBP1 SUFU SULT2A1 SUPT5H TAFA1 TBC1D16 TBC1D22A TCF7 TCN1 TCN2 TGFBI TGFBR2 THBS1 THOC3 TM4SF1 TMEFF1 TMEM63B TNNI3K TP53I3 TPCN2 TRAPPC9 TRIM2 TRMT9B TRRAP TTC7A TTYH2 TULP3 TWIST2 UBAC2 UBE2L6 UHRF1 UNC5D UPK2 USP18 USP5 VAMP2 VIPR2 VPS13D VSIG2 WDFY4 WDR25 WWOX ZDHHC14 ZFHX4 ZIM2 ZNF423 ZNF75D ZPBP2 ZZEF1
Column: pone.0189581.s002.xls-Hypo_Top2000-intron
Caption: Top 2000 CpG sites differentially methylated in the offspring as affected by supplementation of methyl donors of their dams during early pregnancy.(XLS)  Click here for additional data file

Paper: PMC5724855 (part 1 of 2)
